Paper: PMC9660593
Gene lists read by software from the paper's tables and supplementary files (Rummagene). Names were converted to human gene symbols, whatever the organism studied; row order is not kept.

Column: mmc7.docx-0-Gene_ID; mmc6.docx-0-Gene_Id
Genes (39): TGFBR1 LEFTY1 ACVR2A ROCK1 TGFB3 BAMBI DCN RBX1 SMAD3 SMAD5 TGIF1 ID3 SMAD6 TGIF2 MYC INHBB ZFYVE9 TGFB1 PITX2 LTBP1 ACVR1 MAPK3 CDKN2B BMPR1A TGFBR2 PPP2CB BMP2 CUL1 THBS1 ACVR2B CREBBP CHRD NBL1 EP300 ID2 BMPR2 SMURF1 ID4 RPS6KB1

Column: mmc2.docx-0-Gene_Name
Genes (14): BCL2L11 GAPDH PAK3 JUN CD44 RIPK2 IRF1 FOS HSPB1 CD36 CASP3 TNFSF8 CXCR1 PDK4
